Gene lists read by software from the paper's tables and supplementary files (Rummagene). Names were converted to human gene symbols, whatever the organism studied; row order is not kept.

Genes (26): AK2, CD79B, CDC27, MTCH2, PABPC3, MYD88, KLRC2, HNRNPL, OSBPL10, MUC3A, IGLL5, HLA-DRB1, ODAD2, MPEG1, PABPC1, MUC6, ZNF717, ATAD3B, CTBP2, CNN2, ANKLE1, SPATA31F1, KCNJ18, AQP7, SHANK3, LDHAL6B
Column: oncotarget-09-19555.nxml--Gene
Caption: out of the 45 OSBPL10 mutations (67%) were located in the RGYW/WRCY motif (Figure **2**)  OSBPL10 was identified as a SHM targetPIM1*IGLL5PABPC3KCNJ18CTBP2ZNF717MUC3AATAD3BMUC6LDHAL6BMTCH2CD79BPABPC1CDC27HLA-DRB1MYD88BTG1*DUSP2*ANKLE1AK2SHANK3AQP7CNN2MPEG1HNRNPLOSBPL10KLRC2ARMC4FAM205A

Paper: PMC5929408
